Paper: PMC3674926
Source: Rummagene, which extracts columns of genes from supplementary tables. Genes are given as human symbols even where the study used another organism, and not in the table's order.

Column: 1471-2407-13-268.nxml--Symbol
Caption: PCR array analysis of BT-20 knockdown cells (Table **4**)  Knockdown of claudin 1 protein in human breast cancer cells resulted in differential expression of EMT related genesUp regulated genesBMP7SERPINE1SPP1Down regulated genesTCF4SNAI2CALD1FOXC2
Genes (7): CALD1, TCF4, SNAI2, SERPINE1, FOXC2, SPP1, BMP7
